Paper: PMC11684944
Gene lists read by software from the paper's tables and supplementary files (Rummagene). Names were converted to human gene symbols, whatever the organism studied; row order is not kept.

Column: ajpheart.00548.2024.nxml-Table_1-Target
Genes (16): COQ5, GAPDH, KCNH2, LPL, MECR, MPC1, MYH6, NDUFA5, OAS1, PLIN2, PLN, PPARG, RPLP1, SLC27A3, SLC2A1, TNNT2
